Gene lists read by software from the paper's tables and supplementary files (Rummagene). Names were converted to human gene symbols, whatever the organism studied; row order is not kept.

Genes (26): ACSS3, ADGRE3, CERS4, COL2A1, CPT2, CTPS1, CXCR6, DAB2IP, EHBP1, EPYC, FBXW7, FOXP1, GCGR, IL17RB, INSR, KLF12, MITF, NFKBIZ, PDGFD, PRKAA1, RALGAPA2, S100A6, SOCS2, TMEM154, TSPAN18, WNT1
Column: vetsci-12-00887.nxml-Table_1-Candidate_Genes

Paper: PMC12474449
